Paper: PMC12805704
Gene lists read by software from the paper's tables and supplementary files (Rummagene). Names were converted to human gene symbols, whatever the organism studied; row order is not kept.

Column: 13195_2025_Article_1919.nxml-Table_2-SYNAPTIC_PROTEIN
Genes (5): SNAP25 GAP43 NPTX2 AP2B1 NPTX1
